Gene lists read by software from the paper's tables and supplementary files (Rummagene). Names were converted to human gene symbols, whatever the organism studied; row order is not kept.

Genes (33): C5, DIO2, F10, CENPX, F9, MSH5, C4A, C6, F5, ATP5PF, F3, F11, C3, DIO3, WHR1, C7, PRB3, F2, F12, ACKR2, C2, C6orf47, MAB21L3, CLIC1, UBA7, BAG6, F7, C12orf57, ARHGEF15, GPANK1, F8, C9, USE1
Column: pgen.1008268.s004.xlsx-115-AQ_Results
Caption: and Fig 2 is available as supporting information: Fig 1A (S3 Table), Fig 1B (**S4 Table**)  Paternal allele chromosome interactions between the Slc22a3 promoter and the Airn gene body are increased following truncation of Airn.Chromosome Conformation Capture (3C) quantitative PCR (qPCR) raw data and analysis for Fig 1B.(XLSX)  Click here for additional data file

Paper: PMC6675118
